Paper: PMC8225889
Gene lists read by software from the paper's tables and supplementary files (Rummagene). Names were converted to human gene symbols, whatever the organism studied; row order is not kept.

Column: 42003_2021_2323_MOESM14_ESM.xlsx-Supplementary_Data_11-Supplementary_Data_11_Primer_sequences
Caption: performed in triplicate. The primers used for real-time PCR are shown in Supplementary Data **11**  Supplementary Data 11
Genes (14): ZEB1, CDH1, FN1, MMP9, CDH2, ANPEP, GLS, ARG2, RPL27, GAPDH, P4HA3, TWIST1, MMP2, SNAI1
